Paper: PMC8508719
Source: Rummagene, which extracts columns of genes from supplementary tables. Genes are given as human symbols even where the study used another organism, and not in the table's order.

Column: pas-45-1464-s005.docx-0-Fetal_lung-like_component
Caption: SUPPLEMENTARY MATERIAL
Genes (24): ACIN1, ARID1A, BRD2, DLC1, EPHB1, ERBB2, FANCD2, FANCM, FOXA1, GRB7, HCLS1, JAK3, KRAS, LRP1B, MSH6, NCK1, NTRK2, PALB2, ROCK1, SRSF2, STK11, TCL1A, TP53, WRN

Column: pas-45-1464-s005.docx-0-Conventional_adenocarcinoma_component
Caption: SUPPLEMENTARY MATERIAL
Genes (22): ACIN1, ARID1A, CSMD3, DAXX, DLC1, EPHB1, ERBB2, FANCD2, FANCM, FOXA1, HCLS1, IKZF1, JAK3, KRAS, LRP1B, NCK1, ROCK1, ROS1, STK11, TP53, TSC1, TSC2

Column: pas-45-1464-s004.docx-0-LG1_male_30
Caption: SUPPLEMENTARY MATERIAL
Genes (6): BRIP1, CTNNB1, DICER1, EP300, MYCN, TSC2

Column: pas-45-1464-s004.docx-0-LG2_male_36
Caption: SUPPLEMENTARY MATERIAL
Genes (10): CREBBP, CTNNB1, DICER1, EGFR, ERBB2, KNSTRN, MYCN, RARA, SOX9, ZFHX3
